Gene lists read by software from the paper's tables and supplementary files (Rummagene). Names were converted to human gene symbols, whatever the organism studied; row order is not kept.

Genes (7): FOS, EDNRB, AKT1, AVP, EDNRA, EDN1, JUN
Column: NarraJ-5-e2140.nxml-Table_2-Name

Paper: PMC12425547
